Gene lists read by software from the paper's tables and supplementary files (Rummagene). Names were converted to human gene symbols, whatever the organism studied; row order is not kept.

Genes (9): ABCG5, COL1A1, COL1A2, FXYD6, MMP14, MMP2, MMP8, OSBPL9, SPARC
Column: pcbi.1000991.s002.doc-0-Functionally_related_genes_to_TIMP2
Caption: diseases in the Online Mendelian Inheritance in Man (OMIM) database (Figure 5C and Supplemental **Tables S1**)  Supporting evidence for top connectors to the candidate genes.(0.06 MB DOC)  Click here for additional data file

Paper: PMC2978695
